Paper: PMC5352113
Gene lists read by software from the paper's tables and supplementary files (Rummagene). Names were converted to human gene symbols, whatever the organism studied; row order is not kept.

Column: oncotarget-08-215-s003.docx-0-Name
Caption: cells, and 24 proteins in MDA-MB-468 breast cancer cells (Supplementary Data Figure 4a and **Supplementary Table 2**)
Genes (38): PKP1, SMTN, PPP2CB, PDLIM7, PEBP1, STAT3, SPECC1L, STAT1, BTK, RXFP3, CAPNS1, ALCAM, GNAI2, PFN1, TJP1, ITGB1, PKP2, DSC2, TMOD3, THBS1, POF1B, PLD1, MTCL2, JUP, PPFIA1, PLS3, IQGAP1, CIP2A, CTTN, HTR2C, RAPGEF6, ACTN1, CTNND1, ITGAV, CFL1, ACTN4, CORO1B, CORO1C

Column: oncotarget-08-215-s003.docx-1-Name
Caption: cells, and 24 proteins in MDA-MB-468 breast cancer cells (Supplementary Data Figure 4a and **Supplementary Table 2**)
Genes (33): CNN2, RAI14, RAP1B, RIC8A, PLP2, PRKAR1A, PHLDB2, ARPC1B, NEXN, PPP3R1, EPHA2, AFAP1, ITGA2, ARPC5, MAPK1, LANCL2, ARPC3, RAF1, ZYX, OXSR1, MPRIP, ARPC5L, PEA15, LIMS1, ACTR3, CAPN2, PAK2, PPP4R3A, ARPC1A, FSCN1, ARPC2, ACP1, DSTN

Column: oncotarget-08-215-s003.docx-2-Name
Caption: cells, and 24 proteins in MDA-MB-468 breast cancer cells (Supplementary Data Figure 4a and **Supplementary Table 2**)
Genes (16): EPB41L2, LAMB1, WDR1, DSC3, PTK7, ARHGEF11, WASF2, CD2AP, PPP1R18, ILK, CASP3, PLCH1, PPP3CA, AXL, DLG1, PTPN12
